Source: Rummagene, which extracts columns of genes from supplementary tables. Genes are given as human symbols even where the study used another organism, and not in the table's order.

Genes (32): ABCD1 AGTPBP1 ATXN7 BCS1L CACNA1A COL4A2 EIF2B5 FMR1 FXN GCH1 GSS ITPR1 KCNA1 KCND3 KCNN2 KIF7 MAPT PNPLA6 PRKCG PRRT2 RFC1 SGCE SPAST SPG11 SPG7 SPTBN2 TBP TECPR2 THG1L TMEM240 TRAPPC12 TUBB3
Column: MDC3-12-1811-s001.docx-0-Variants

Paper: PMC12625155
